Paper: PMC12690160
Gene lists read by software from the paper's tables and supplementary files (Rummagene). Names were converted to human gene symbols, whatever the organism studied; row order is not kept.

Column: ECE3-15-e72652.nxml-TABLE_6-Gene_name
Genes (13): ADCY3 ADCY9 ADCYAP1R1 CLOCK CNGB1 GHR GHRHR IRS1 LRAT NPY2R PIGR RDH8 SLC2A1
